Source: Rummagene, which extracts columns of genes from supplementary tables. Genes are given as human symbols even where the study used another organism, and not in the table's order.

Genes (22): BCL6, CCL2, CCR7, CD19, CD68, CD79A, CD86, CD8A, CD8B, GATA3, IL17A, IL21, KIR2DL1, KIR2DL3, KIR2DL4, KIR3DL1, KIR3DL2, KIR3DL3, STAT1, STAT4, STAT5A, STAT6
Column: 41598_2022_16434_MOESM1_ESM.doc-4-Gene_markers
Caption: mRNA between KIRC tissues and normal renal tissues and obtained a similar conclusion (Fig. **S1**)  Supplementary Information

Paper: PMC9300670
